Paper: PMC13511325
Gene lists read by software from the paper's tables and supplementary files (Rummagene). Names were converted to human gene symbols, whatever the organism studied; row order is not kept.

Column: v1.xml-Table_6-fALS_Gene
Genes (10): TBK1 SIGMAR1 UBQLN2 FUS VCP CHCHD10 C9orf72 ANG SOD1 OPTN
